Gene lists read by software from the paper's tables and supplementary files (Rummagene). Names were converted to human gene symbols, whatever the organism studied; row order is not kept.

Genes (16): FAM47E-STBD1 HSPE1-MOB4 ZNF664-RFLNA URGCP-MRPS24 BCL2L2-PABPN1 RBM14-RBM4 PMF1-BGLAP CHURC1-FNTB ABHD14A-ACY1 TMED7-TICAM2 CNPY3-GNMT ARPC4-TTLL3 CENPS-CORT ATP5MF-PTCD1 RPS10-NUDT3 FMC1-LUC7L2
Column: genes-09-00040.nxml--Name
Caption: BLOC1S5 and its upstream gene EEF1E1 together produce a EEF1E1-BLOC1S5 RNA (Figure 2 and **Table 1**)  Some two-neighboring-gene RNAs of the human origin documented in the NCBI databaseMROH7-TTC4GJA9-MYCBPCENPS-CORTPMF1-BGLAPTSNAX-DISC1HSPE1-MOB4ABHD14A-ACY1ARPC4-TTLL3FAM47E-STBD1TMED7-TICAM2CNPY3-GNMTRPS10-NUDT3PPT2-EGFL8ATP6V1G2-DDX39BMSH5-SAPCD1BLOC1S5-TXNDC5EEF1E1-BLOC1S5URGCP-MRPS24ATP5J2-PTCD1C7orf55-LUC7L2C10orf32-AS3MTTMX2-CTNND1KCNK4-TEX40RBM14-RBM4HSPB2-C11orf52BLOC1S1-RDH5ZNF664-RFLNABCL2L2-PABPN1CHURC1-FNTBSERF2-C15orf63

Paper: PMC5793191
